Paper: PMC12680105
Source: Rummagene, which extracts columns of genes from supplementary tables. Genes are given as human symbols even where the study used another organism, and not in the table's order.

Column: jmm-74-02092.nxml-Table_1-Genes
Genes (6): ANKRD1, CRYBB2, ETV4, GAPDH, HSPA6, REG1A
